Gene lists read by software from the paper's tables and supplementary files (Rummagene). Names were converted to human gene symbols, whatever the organism studied; row order is not kept.

Genes (13): FKBP10, GGH, IFI35, LASP1, MRPL45, NMT1, NT5C3B, P3H4, PSMB3, PSMD3, RAB5C, TUBG1, VPS25
Column: fmolb-08-624575.nxml--Ensemble_ID; fmolb-08-624575.nxml--Gene_symbol
Caption: the RR and RS modules with kME > 0.8 are displayed in Tables 2, **3**  RS module gene (kME > 0.8) from WGCNAPSMD3IFI35P3H4NT5C3BVPS25PSMB3RAB5CLASP1MRPL45NMT1FKBP10TUBG1GGH

Paper: PMC8239180
